Paper: PMC6890863
Gene lists read by software from the paper's tables and supplementary files (Rummagene). Names were converted to human gene symbols, whatever the organism studied; row order is not kept.

Column: fpsyg-10-02597.nxml--Participant; Table_1.XLSX-Sheet1-Participant
Caption: were adults and gave written informed consent in accordance with the Declaration of Helsinki. **Table 2**  Demographic data for the participants included in this studyS1S3S5S12S24S25S26S27S29S30S4S14S15S16S17S18S19S20S21S22
Genes (15): RPS18 FAU RPS26 RPS25 RPS15 RPS16 RPS5 RPS21 RPS24 RPS17 PSMD1 RPS19 RPS29 RPS27 RPS20
